Paper: PMC5858970
Gene lists read by software from the paper's tables and supplementary files (Rummagene). Names were converted to human gene symbols, whatever the organism studied; row order is not kept.

Column: v1.xml-Table_1-Gene
Genes (6): NF1, FOXA1, GRM2, ACTB, TUBB, MAPK1
